Paper: PMC12607448
Source: Rummagene, which extracts columns of genes from supplementary tables. Genes are given as human symbols even where the study used another organism, and not in the table's order.

Column: ijms-26-10569.nxml-Table_1-ID; ijms-26-10569.nxml-Table_2-ID
Genes (6): C2, C3, C4A, C5, C6, C7
